Source: Rummagene, which extracts columns of genes from supplementary tables. Genes are given as human symbols even where the study used another organism, and not in the table's order.

Genes (9): MYH14 MYO15A MYO1F MYO3A MYO1C MYO1A MYH9 MYO6 MYO7A
Column: fphys-15-1374901.nxml-TABLE_1-Gene; fphys-15-1374901.nxml-TABLE_2-Myosin

Paper: PMC10982375
